Paper: PMC7397507
Source: Rummagene, which extracts columns of genes from supplementary tables. Genes are given as human symbols even where the study used another organism, and not in the table's order.

Column: main.nxml--Predictor
Caption: of HCM. Older age at first evaluation was also associated with an increased risk (**Table 3**)  Univariable and Multivariable Predictors of HCM Penetrance With Cox RegressionHRAge (10 yrs)GenotypeMYBPC3MYH7MYL2TNNI3TNNT2TPM1ACTC1Multiple mutationsMaleAbnormal ECG∗CMRHypertension
Genes (8): TPM1 HR MYBPC3 MYL2 TNNT2 TNNI3 MYH7 ACTC1

Column: mmc1.docx-0-Gene
Caption: Supplemental Figures 1 and 2 and Supplemental Tables 1 and 2
Genes (7): TPM1 TNNI3 ACTC1 MYL2 MYBPC3 TNNT2 MYH7
